Paper: PMC10901095
Gene lists read by software from the paper's tables and supplementary files (Rummagene). Names were converted to human gene symbols, whatever the organism studied; row order is not kept.

Column: main.nxml-Table_1-Entry; main.nxml-Table_2-Entry
Genes (10): CA4, CA8, CA10, CA9, CA3, CA5A, CA6, CA1, CA7, CA2
